Paper: PMC5238507
Gene lists read by software from the paper's tables and supplementary files (Rummagene). Names were converted to human gene symbols, whatever the organism studied; row order is not kept.

Column: srep40789.nxml--Gene_symbol
Caption: CXCL10, of which an immunomodulatory role is already known, were among the candidate proteins (**Table 1**)  Candidate proteins that were increased in the conditioned medium of cultured C2C12 myotubes overexpressing PGC-1α or GFP (See Table S1 for details)CCL2/MCP-1CCL7CXCL1CXCL5CXCL10LCN2PcolceNppb/BNP
Genes (5): CXCL10 LCN2 CCL7 CXCL1 CXCL5
